Paper: PMC12006333
Gene lists read by software from the paper's tables and supplementary files (Rummagene). Names were converted to human gene symbols, whatever the organism studied; row order is not kept.

Column: 41467_2025_58795_MOESM1_ESM.pdf-15-SYN1
Genes (10): ASCL1, CDKN1A, CREB5, CSPG4, MKI67, NES, OLIG2, PDGFRA, PROM1, SIRT2

Column: 41467_2025_58795_MOESM1_ESM.pdf-22-Symbol
Genes (20): ANGPT1, ASAP2, BOC, CDC42EP3, CDK6, CREB5, DOCK10, EGFR, FNDC3B, FOXO3, FRMD6, GLI2, GNG2, GSE1, NFIA, PRRX1, RERE, RTN4RL1, VGLL4, ZNF608

Column: 41467_2025_58795_MOESM5_ESM.xlsx-Supplementary_Data_2-Gene
Genes (693): ABCA1, ABCA13, ABCB4, ABCG2, ABHD6, ABL1, ABTB2, ACOX3, ADAMTS1, ADAMTS3, ADAMTS9, ADAMTSL4, ADAMTSL5, ADM, ADPRHL1, AGTPBP1, AHDC1, AHNAK, AIG1, AIMP2, ALDH3B1, ALDOA, ALG14, AMN1, AMOT, ANGEL1, ANGPTL4, ANK1, ANK2, ANKFY1, ANKLE2, ANKRD11, ANKRD13A, ANKRD44, ANO1, APBB3, AQP1, ARG2, ARHGAP24, ARHGAP26, ARHGAP28, ARID5A, ARRDC3, ARRDC4, ARSJ, ASB13, ASF1B, ASPH, ATAD2B, ATF4, ATG4B, ATL3, ATP9A, ATP9B, AZIN1, B3GALNT2, B3GALT1, BARX2, BATF3, BBS9, BCAS3, BCDIN3D, BCL6, BFSP1, BHLHE40, BHLHE41, BMPER, BTG3, BTN3A2, C12orf76, C21orf91, C2orf42, C8orf48, CABLES1, CALD1, CALR, CAMK1D, CAPN10, CASP9, CBLB, CCDC146, CCDC9, CCNB1, CCNB2, CCND1, CCNE2, CCNG2, CD151, CD320, CD55, CD58, CD82, CDC14B, CDC6, CDCA7, CDH11, CDH4, CDKN2B, CDON, CENPO, CEP164, CEP170, CGN, CHAC1, CHEK1, CHFR, CLCN3, CLDN1, CLDN12, CLEC16A, CLMN, CLU, CNKSR3, CNNM2, CNTLN, COG7, COL12A1, COL22A1, COL27A1, COL4A1, COL5A1, COL8A1, CORO1C, CORO2B, CPEB4, CRADD, CRISPLD2, CRY1, CRY2, CRYM, CSPG4, CSRNP3, CTDP1, CTDSP2, CTH, CTTN, CYP20A1, CYP4X1, CYTH2, DAAM1, DBI, DCAF6, DCBLD2, DCK, DCP2, DDN, DDX17, DDX3X, DDX59, DENND1C, DENND2A, DERL3, DIXDC1, DMD, DMPK, DNAJB1, DNAJB4, DNER, DNM3, DNMT3B, DPH3, DPT, DPY19L1, DSC3, DTL, DTYMK, DUSP10, DUSP26, DUSP6, DYRK1B, DZIP1L, EARS2, EDIL3, EEF2K, EEPD1, EFHD1, EGR1, EHD4, EIF5, ELL2, ELMO2, ENKUR, EPDR1, ERCC4, EVI5, EWSR1, EXOC4, EXPH5, F2RL1, FAABTP, FAM13C, FAM161A, FAM174A, FAM177A1, FAM184A, FAR2, FASTKD2, FAT3, FBXO5, FCGR2A, FCHSD2, FDFT1, FERRY3, FGF12, FGFR2, FGFRL1, FILIP1L, FLNB, FLRT2, FLRT3, FLYWCH2, FMNL2, FOS, FOSB, FOXG1, FOXL1, FRAT2, FSTL3, FYN, GADD45A, GAP43, GAS1, GBE1, GCA, GCLC, GEM, GFOD1, GLCCI1, GLI2, GLIPR2, GLS, GNE, GOLM1, GPR15, GPR158, GPRC5A, GRIK1, GTF2H1, GTPBP1, GUCY1A2, GUK1, GZF1, HBE1, HECTD1, HERC5, HERC6, HES4, HEY1, HGF, HIPK2, HIVEP3, HMGCR, HMGCS1, HMOX1, HOMEZ, HRH1, HS3ST1, HSDL2, HSPA13, HSPA5, HTRA1, ID1, ID3, IDI1, IFFO1, IFFO2, IGFBP5, IGSF11, IL1R1, IL1RAP, IL6R, IMPA2, ING5, INSIG1, INSIG2, INSR, IPCEF1, IPO7, IPO9, ITGB1, ITGB5, ITPR2, ITPRIP, JARID2, JUNB, KATNAL1, KCNC3, KCNJ2, KCTD21, KCTD7, KIF13B, KIF6, KLF4, KLF5, KLF6, KLHL15, KLHL26, KPNA2, L2HGDH, LAMC1, LCA5, LDLR, LEPR, LIF, LIG4, LIPG, LMO2, LONRF2, LRP8, LRRC17, LRRC3, LRRN3, LSAMP, LSM11, LTV1, LUC7L, LUC7L2, LYSMD4, LYST, MAD2L1, MAOA, MAP7, MATCAP1, MAX, MBTD1, MDGA1, MEF2C, MEF2D, MEGF10, MEIS2, MERTK, MGAT5B, MGP, MGST3, MICALL1, MLPH, MMP14, MOCS3, MPDZ, MPP4, MRPL16, MTMR4, MTUS1, MXD1, MYC, MZF1, NAALADL2, NAB2, NAGA, NAP1L1, NAPA, NARF, NAV2, NCAPD3, NCAPG2, NCOR2, NDRG1, NEDD4, NELL2, NFE2L1, NFIL3, NID2, NINL, NKAIN1, NKIRAS1, NLGN1, NLN, NNMT, NOD1, NOS1AP, NOVA1, NPAS2, NPAS3, NR0B1, NR2C1, NR4A1, NR4A3, NRG1, NRG2, NRL, NRXN3, NT5E, NUDT8, OCEL1, OCIAD2, OGG1, OIP5, OLFML2A, OPA3, ORMDL3, OSBPL3, PAFAH1B1, PAICS, PAK1, PALMD, PAM, PANK3, PANX1, PAPOLA, PAPPA2, PAQR4, PAQR5, PAX8, PCDH10, PCLO, PDE1C, PDE7A, PDE8A, PDIA4, PDK1, PDK4, PDP1, PDZRN3, PEG10, PFKL, PFKP, PGAP2, PGBD2, PGK1, PGM2L1, PHF3, PIF1, PIGF, PIKFYVE, PINK1, PJA2, PLA2G4A, PLAUR, PLB1, PLCB4, PLCD1, PLCH1, PLEKHG1, PLXDC1, PLXNA4, PMVK, PODXL, POLR3A, POLR3B, POLR3H, POSTN, POT1, PPARGC1A, PPFIBP1, PPL, PPM1L, PPP1R14B, PPP1R3B, PPP1R3F, PRCC, PRCP, PRDX6, PRELID2, PRICKLE1, PRKAB2, PRKAG2, PRKAR2A, PRKCH, PRKCZ, PRLR, PRPSAP1, PRR16, PRR5, PRSS23, PRUNE2, PSMC4, PTBP2, PTCD2, PTCH1, PTGS1, PTPN13, PTPN4, PTPRR, PURB, QPCTL, RAB11A, RAB11FIP1, RAB11FIP3, RAB33B, RAB3A, RABGAP1L, RABL3, RAD1, RAD52, RAD54L, RALYL, RAPGEF4, RAPGEF5, RASGRP3, RASSF4, RBBP6, RBM43, RBM45, RBPJ, RFC3, RFFL, RFX5, RGS17, RGS3, RHOQ, RIN2, RNF13, RNF144A, ROR1, RORA, RPGR, RPL22L1, RPS6KA2, RPS6KA3, RPS6KB1, RSU1, RYK, S100A2, S100PBP, SAMD9, SARM1, SCPEP1, SCYL3, SEC22B, SEMA3A, SEMA6A, SERPINE1, SF1, SFN, SGCD, SGK1, SH2D4A, SH3KBP1, SIX2, SLC17A7, SLC19A2, SLC25A18, SLC25A23, SLC26A2, SLC27A1, SLC27A3, SLC31A1, SLC35E3, SLC35F3, SLC36A4, SLC37A2, SLC38A2, SLC45A1, SLC4A4, SLC4A8, SLC6A6, SMARCA2, SMC2, SMG6, SNRNP35, SNTB1, SOD2, SOX6, SP4, SPATA2L, SPEF2, SPTY2D1, SRF, SRGAP1, SRPX2, SRRM3, ST3GAL4, STAP2, STARD4, STIM2, STK17B, STK35, STK38, STK40, STMN2, STOM, STRAP, STX7, SVIP, SYN1, SYNC, SYT11, SYT12, SYT14, TADA1, TAF4, TAF8, TAGLN2, TARBP2, TASP1, TBC1D4, TBC1D9, TBX3, TCF7L1, TDG, TES, TFB1M, TFCP2, TGDS, TGFBI, THEM4, THOC1, THSD4, TIMP4, TLL1, TLR2, TM9SF4, TMEM115, TMEM131, TMEM132B, TMEM138, TMEM141, TMEM167B, TMEM38B, TMEM45A, TMEM64, TMEM87B, TMEM97, TMTC2, TNC, TNFAIP3, TNFAIP8, TNFRSF21, TOE1, TOM1L2, TP53RK, TPD52L1, TPM1, TPR, TRAF1, TRAM2, TRAPPC6A, TRIM38, TRIM41, TRIM9, TRIP11, TRMT11, TRPM3, TRPM8, TSC22D2, TSPAN12, TSPYL5, TSSC4, TUBB2B, TUT1, TXK, TXLNB, TXNIP, UAP1, UBASH3B, UBE2T, UBP1, UBR7, ULK1, UNC13B, UNKL, URB1, VASP, VGF, VGLL4, VPS4B, WASF2, WBP4, WEE1, XKR5, ZBTB1, ZBTB10, ZBTB2, ZBTB5, ZBTB6, ZBTB7B, ZC3H4, ZNF174, ZNF181, ZNF211, ZNF274, ZNF329, ZNF362, ZNF41, ZNF410, ZNF428, ZNF436, ZNF438, ZNF48, ZNF567, ZNF583, ZNF594, ZNF627, ZNF638, ZNF681, ZNF718, ZNF778, ZNF786, ZNF799, ZSCAN18, ZSCAN2, ZSCAN22, ZSCAN5A

Column: 41467_2025_58795_MOESM6_ESM.xlsx-Supplementary_Data_3-Protein; 41467_2025_58795_MOESM6_ESM.xlsx-Supplementary_Data_3-name
Genes (354): ABL1, ACBD3, ADNP2, AFF4, AGPAT1, AGPAT4, AMFR, ANAPC7, ANKH, AP3M2, AP5B1, ARHGAP22, ARHGAP23, ARID1A, ARID1B, ARID4A, ARMC9, ASPNAT, ASXL2, ATF1, ATF2, ATF7, ATP2B4, ATP5MC1, ATXN7L3, BAG4, BAZ2B, BCAP29, BMI1, BRMS1, C2CD5, CAGE1, CAMK2D, CAMK4, CASP3, CCDC102B, CCDC106, CCDC15, CCDC191, CD37, CD99, CDC20, CDH9, CDIP1, CDK11A, CDK16, CDKN2C, CDPF1, CEBPB, CEBPG, CENPC, CENPH, CENPI, CENPO, CEP192, CIMIP2C, CISD2, CLIC1, CLN3, CLU, COL4A2, COQ2, COX16, COX18, CREB5, CSNK1D, CSTA, CTBP1, CTDNEP1, CTDSPL2, CUX1, CYRIA, CYRIB, CYTH2, DAB2IP, DAPK1, DCXR, DENND4C, DHRS13, DLX1, DNAAF2, DNAJB1, DNMT3B, DNTTIP1, DOCK4, DPAGT1, DRG2, DSC1, DUS3L, DVL1, EBF1, EDRF1, EGFL7, EGFR, EID3, EIF4G3, ELL2, EMC2, ENY2, ERI3, FAM204A, FAM91A1, FASTKD3, FAXC, FBXO22, FBXO6, FERMT2, FGD2, FGFRL1, FTL, FZR1, GAS6, GDAP1, GDI2, GGCT, GJA8, GLI3, GM2A, GNB2, GNPAT, GOLGA1, GPAT3, GPC6, GPN3, GPS2, GTF2B, GTF3C6, H2AC8, H2BC26, HACD2, HDX, HEATR3, HIKESHI, HOXB4, HOXC6, HSPB8, HUS1, IBA57, IDH1, IKBKG, INPP4A, IPO13, ITGAV, ITGB1, ITIH3, JDP2, JUN, JUNB, JUND, KAT2B, KAT8, KCTD21, KDM1B, KDM2A, KDM5C, KIDINS220, KIF3B, KIF5A, KIF7, KIRREL1, KLHL12, KMT2D, KRT18, LCLAT1, LIN37, LPCAT4, MAGEH1, MAP3K2, MAPRE1, MAPRE2, MASTL, MBOAT2, MECP2, MEF2D, MEN1, MEST, METAP1D, METTL14, MEX3D, MISO1, MITD1, MLF1, MLLT1, MLLT11, MNS1, MOB3C, MPV17L2, MSH3, MSL3, MTBP, MTCL3, MTX1, MUL1, MYD88, MYH1, MYH7, MYO18A, MYO1A, NAA25, NAA38, NCOR1, NEDD8, NEK6, NEXN, NIPBL, NKX1-1, NLRP2, NNT, NOMO1, NOTCH2, NPTN, NPTX2, NPW, NRP1, NRP2, NUDT5, NUP50, OSBP, PAK2, PAN2, PAPOLA, PARD3, PARD6G, PCNT, PCNX3, PCOLCE2, PDE4B, PDE8A, PDGFRA, PDGFRB, PDLIM5, PDZD8, PIH1D1, PIK3C2A, PIM3, PISD, PKN2, PML, PMP2, POLR2J2, PRKACA, PRKAG1, PRKD3, PRRC1, PRRX1, PTOV1, PTPN2, PXMP4, PZP, R3HDM4, RAB3D, RAB5IF, RAC2, RAD17, RAD51AP1, RAD51B, RAD51D, RAPGEF2, RASSF3, RERG, RGS6, RHOBTB3, RHOF, RHOJ, RIPOR1, RNASEH1, RNASEH2A, RNF185, ROCK2, S100A7, SAMD4B, SAP30L, SATB1, SBNO1, SCAMP4, SCAPER, SCMH1, SEC23IP, SEL1L3, SEMA3A, SERPINB3, SFXN2, SIRT3, SKI, SLAIN1, SLC25A14, SLC25A16, SLC39A3, SLC39A4, SLC5A6, SLC67A1, SMARCA4, SMARCAL1, SMARCB1, SMARCD1, SMARCD3, SMG1, SMG9, SNRK, SNX18, SNX4, SOX13, SP9, SPMIP5, SRCAP, SRI, STK4, SUMF2, SUPT3H, SYMPK, SYNPO, TAF1A, TBC1D14, TIAL1, TK2, TLE5, TMEM132E, TMEM65, TOMM40L, TOR1A, TOR2A, TRAF5, TRIM24, TRIM33, TRIM47, TRMT11, TRO, TRPS1, TSC2, TSG101, TTF2, TTYH3, TYW3, U2AF1L4, UBA6, UBE2E1, UBE2L5, UBE2N, UBE2V2, UBXN8, UCHL5, UHRF2, USE1, USP32, WDR35, YIF1B, ZC3H7A, ZMAT3, ZNF217, ZNF253, ZNF420, ZNF486, ZNFX1, ZSCAN20

Column: 41467_2025_58795_MOESM9_ESM.xlsx-Figure_6b-Unnamed_0
Genes (6): CREB5, ID1, OLIG2, PDGFRA, PROM1, SOX2

Column: 41467_2025_58795_MOESM9_ESM.xlsx-Figure_S2b-Unnamed_0
Genes (22): ATF4, BCLAF1, CDKN1A, CREB5, ETV1, FOS, FOSB, FOXP1, HDAC2, ID1, IRF9, POU5F1, PROM1, SOX10, SOX11, SOX13, SOX5, SOX6, SOX8, TAF7, TP53, ZMIZ1
